Paper: PMC9486057
Gene lists read by software from the paper's tables and supplementary files (Rummagene). Names were converted to human gene symbols, whatever the organism studied; row order is not kept.

Column: main.nxml--Symbol
Caption: DEGs identified in this study (as shown in Supplementary Figure S1). As shown in **Table 2**  Detailed information on the top 20 DEGs identified by the PLS-DA (partial least squares discriminant analysis) method with the cutoff of Variable Importance in the Projection (VIP > 2). SCZ: schizophrenia, BP: bipolar disorder, and MDD: major depressive disorderNEK1CDC42BPADACH1TANC2NBNPPIGANKRD11KMT2ANFAT5SCAF11RORAPHACTR1ZEB1EHBP1CSRNP3KDM5AGSK3BSPENANKRD36B
Genes (19): ANKRD11, ANKRD36B, CDC42BPA, CSRNP3, DACH1, EHBP1, GSK3B, KDM5A, KMT2A, NBN, NEK1, NFAT5, PHACTR1, PPIG, RORA, SCAF11, SPEN, TANC2, ZEB1
